Source: Rummagene, which extracts columns of genes from supplementary tables. Genes are given as human symbols even where the study used another organism, and not in the table's order.

Genes (112): SOX11, SMAD3, BATF3, SOX8, PEG10, THRA, PARP1, ZNF281, STAT3, PRDM4, KLF12, NFIX, CENPX, NFIA, GLIS3, ZBTB16, PAX6, MAFF, SMAD1, RFX4, SF1, CEBPD, AR, E4F1, TRAF4, FOXP1, LMO2, REST, SOX15, ID4, OLIG2, ATF3, ETV4, GLI3, TP53, DDIT3, MEF2A, OLIG1, ZEB1, IRF3, HEY2, DMRTA2, CEBPG, TGIF1, SOX4, ARID5B, ARX, SATB1, FOXO3, HOXA3, HOXB3, RUNX1, GTF2I, PRRX1, INSM1, HOXB2, POU3F4, GSC, RARA, NR4A1, MEIS2, ZNF75A, HOXA7, PEBP1, SOX2, CDC5L, MYC, MEIS3, TBX2, E2F7, FOXG1, HMBOX1, KLF4, SOX5, PBX1, EGR1, BACH2, ARID5A, TGIF2, ETV1, HEY1, LHX2, FOS, MAX, SOX9, MEIS1, RBPJ, SHOX2, NFE2L1, NFE2L2, NFIB, ZBTB18, TCF3, HOXA2, POU2F1, TCF4, HMGA1, GZF1, HES1, CREM, POU3F2, ATF4, MEOX2, IRF1, XBP1, STAT1, ZNF219, ETS1, HOXA5, RFX2, NFIL3, MEF2D
Column: media-2.xlsx-Table_S9-Unnamed_2; media-2.xlsx-Table_S9-Unnamed_4

Genes (1389): YIPF2, DBI, DNAJB11, SPATS2L, EIF4H, NFIA, RNF24, FOXG1, SMS, IDH1, OSTC, NUDT3, PMVK, PNRC1, IGFBP5, MRPL57, PHF3, HERPUD1, SAE1, SLC31A1, CHPT1, MYCL, PRDX2, NCAN, CRIPT, NDUFA5, UPP1, C6orf89, PIN1, MEGF10, FARP1, HSPA9, S100A16, VPS37B, FEZ1, GIT1, TNC, OLIG1, ERP29, NUPR1, BST2, ADGRG1, NICOL1, DNAAF2, LIMD2, CPAP, PSIP1, RBM39, ARMCX3, MYO10, KDM5B, IFITM3, FLOT2, HMGN2, CCND1, PFDN1, TSSC4, RPL23, BTF3, VCAN, BAIAP2, NT5DC2, HNRNPDL, DDX10, SOX5, TMSB15A, CNKSR3, PFN1, CNN3, KLC1, ATRX, RPS21, TMEM132A, MGAT1, NEDD4L, MAPK1, GPM6B, SDHA, BTG2, COQ5, PRNP, ARL4C, FYN, SYNE2, COA3, SKA3, SERPINH1, RRAGD, HOPX, OSER1, SPRED1, ATP1A1, ITM2C, POR, FXN, NES, ASAP1, RBM25, DDX21, ECHDC1, TMEM183A, ASNS, LASP1, NUFIP2, KLHL28, SRP54, BZW2, GLIS3, NIPA2, YWHAB, MYC, HNRNPM, IKBKG, PREPL, ELOVL6, MYL6B, HNRNPA0, DCX, UTRN, CALR, CHD2, GNG5, MPC2, FKBP1A, UBAP1, CYTL1, DKK3, PDGFA, ZNF669, TCF4, BCLAF1, FNBP1L, ENSA, MAP1LC3B, ZMYND8, SIAH1, MACF1, PEA15, PLIN3, RFTN2, DYNLRB1, ROBO2, SLC50A1, CNOT7, S100A6, MEIS2, RTN3, DUSP10, ZMIZ1, PPP1R14C, FIGN, SDCBP, FXYD1, ZFP36, CEBPZ, MEX3A, IGF2R, CCDC88A, LRRN3, LSM3, PUM3, RRBP1, COX14, CSTB, RAB34, MPDU1, ANKRD12, FREM2, GADD45A, GSTP1, ISOC2, ANXA2, DOK5, THRA, ARPC2, IFRD1, YIF1B, DNPH1, VPS35L, GHITM, MRPL55, TMEM208, NAA35, STAG2, SPC24, BBC3, CETN2, SEC22B, VMP1, DRG1, S100A11, SKAP2, GUK1, SH3BP5L, MLLT11, SEMA6A, SCFD1, CDCA2, PLD3, RAB7A, TNFRSF19, SPTY2D1, BCL7C, VGLL4, PLOD3, NOC2L, SERBP1, STX12, GFER, UBE2Q2, OLIG2, CD46, HMGB1, ODC1, ZMYM4, GOLGA2, FNDC3B, APC2, VAMP5, CREM, SRI, SCD5, ENO2, COQ10A, SRRM2, BRIX1, UQCRH, ATXN1, PBX3, HAPLN1, MAP3K1, CCNI, RPS5, MCUB, CLMB, TUBA1B, GOLGB1, RHOBTB3, DAD1, NSDHL, UBL3, IL1RAP, FKBP2, PLP2, IFI16, HIP1, GSTA4, FOXP1, CALM2, TMEM59, C2orf80, RIC3, RPS19, RPL7, SLU7, GNG2, C1orf174, DAPK3, PSMG3, MGST3, PLPP3, RUVBL2, KYAT3, ARF4, LIFR, CCND2, ZNF3, DOLK, PDIA3, RAB9A, SIKE1, MAGEF1, HEBP2, C15orf61, SYAP1, TAGLN2, PHGDH, PDPK1, FAIM2, NUS1, YIPF3, NUDT4, BAALC, TAF1D, SMARCC1, SOBP, RNF44, HCFC1R1, MAP2K5, SLC41A1, SHROOM3, PDLIM2, DCBLD2, ZNF274, MEGF9, MEST, REPIN1, ST8SIA5, EPN2, RAB6A, CFDP1, ATP6V0B, PLEC, LYPD1, PODXL2, ZNF644, TMX4, GOLGA4, TOR3A, TSPAN5, EIF2AK1, RPS16, NUDT21, LYST, FAM110B, BORCS6, SERPINE2, GJA1, SELENON, CFAP298, PYGB, TSC22D1, EIF4A2, NME3, AIG1, CDKN1B, CERS6, PTMS, CAMLG, PSMA3, LAPTM4A, PPP1R15A, MXD3, HEY1, ILF2, COPE, PABPC1, OXR1, SPAG9, PRPF38A, LDLR, CENPH, MYH9, KLF6, MVK, TSPAN13, DDX18, PLPP5, FAM184A, SRGAP1, TRAM2, IDI1, COX5A, RPL41, EIF4A3, UBR2, AP1S2, NFE2L2, GABARAPL1, MYL12B, SAR1B, MAN1B1, PLPP1, SNX10, CXADR, TPST2, FTH1, JUNB, SMPD1, BLOC1S1, DNTTIP1, NMB, CTDSP2, RNF168, RAB2A, SACS, RDH11, CD44, TMSB4X, HSF2, RNF19A, TMEM141, TFDP2, PDP1, ISCA1, HSPA5, ZC2HC1A, LGALS3, PDLIM5, PPP1CB, TAOK1, CD276, MAFF, ZKSCAN1, HSPB1, DHFR, OST4, EXOSC8, NRBP1, HDAC9, TPM1, FERMT2, DPH2, FAAP20, BIN1, MAD2L1BP, FBXO4, YPEL5, NANS, PAFAH1B3, TSPAN14, HOMER3, DDX3X, CLASP1, SPARC, DAAM1, TMEM131, BOD1, PARP1, ZNF302, GFAP, ALKBH5, NFIX, ZFP36L2, DUSP6, SH3BP5, HNRNPAB, SH3BP4, MVD, P4HB, MTDH, WDR26, TPI1, RRM2, GPX4, ADK, PSAT1, ING4, RPS27L, ATP6V0E2, SAT1, LTBP1, GOLGA5, KIAA1549, TXNIP, SMIM14, IGFBP2, PRDX5, ANXA5, ARHGAP35, WDFY2, ITGB1, TNFRSF21, HMGCS1, CAPNS1, HMGA1, TFPI, CREB3, ATP5MG, PHLDA1, PEX10, NAXE, CDV3, RMDN3, SERP1, RIC8A, GAP43, RTCB, ZNF281, ARFIP2, RPAP2, ESYT2, TXNDC12, ACAT1, XBP1, ELMO1, CDCA7L, CHD7, MAP3K13, MDK, ALDH2, MAP3K20, TMEM87A, APH1A, PAK2, SCG2, TPRA1, CSNK1E, PCBP4, ORC4, DPYSL3, YWHAZ, ITM2B, IFT57, DRAP1, DPYSL2, PRCP, TLCD1, ANKRD11, GOLIM4, COPA, MAT2A, TUBA1C, PPM1K, SLC25A23, CHMP1B, SLC2A1, SKA2, CNN2, CYCS, ALG5, SEC31A, CCDC80, RPL19, TRIP6, CEBPD, ABAT, AIMP2, BUD31, PFDN4, ZNF428, SQLE, CKB, TUBE1, SMG9, PHF19, SKIC8, NREP, EIF4EBP1, PBXIP1, CSRP2, TMSB10, ADAR, DCLK2, VIM, POU3F2, JMJD6, EAPP, TTC3, CCDC86, ACOT8, TUBB6, HES4, TCEAL4, ARF1, RB1, DAP, CCNG1, LIMD1, WDR6, SELENOS, USO1, TIMP4, IFT20, LGMN, METRN, GADD45B, SQSTM1, HNRNPC, RAB3GAP1, PPP2R2A, YBX3, ARL2BP, MED8, CBX3, TRAPPC3, USP47, SNRPF, ENC1, LIMA1, MORF4L2, CD58, ZNF593, GAS1, SCARA3, ATP5ME, MTHFD2, CEP57, MCAM, ATP6V1B2, RPL15, SLC30A5, ATP5F1D, UBE2T, ZFHX4, FJX1, EHD4, SRPK1, ARL4D, SFSWAP, YPEL1, KDM6B, RDX, TMEM106C, SPPL2B, MYBL2, SYTL2, RGS10, BCL7B, QKI, STMN4, FTL, UTP23, RUSC1, ACAT2, INAFM1, DUSP1, PDLIM3, SARAF, NOP58, FAM32A, COL9A3, RNF180, RSF1, LAMA4, PRR36, SLC38A12, OLA1, MMAB, SUCO, SH3GLB1, VLDLR, RACK1, TPGS2, ZBTB44, KLHDC8A, ETV1, PTAR1, TIMP2, NEK6, FRMD8, BSDC1, GNAS, MORF4L1, MAP1B, PSMA4, CLSTN1, CLNS1A, ARPC1B, RPL36, RCN1, TRAF3IP2, ATP5PO, RPL32, ELAVL4, ATF2, ALDOC, HNRNPU, ACTL6A, S100A10, TNIK, OAZ2, PSMA2, PPP3CA, FOXN2, RPL26, GDAP1L1, C12orf75, WDR47, HOXA3, MPV17L2, GPC2, ARID5B, PLEKHA4, CLU, RAMP1, OAZ1, TPM4, DNAJB9, CRYAB, ISCU, HBEGF, TUBB2A, TPST1, SPATA2, LMNA, ZFHX3, CAMK2N1, KEAP1, ACLY, ID4, TGOLN2, VPS26B, CXCR4, GLT8D1, CDK12, ARPC3, SEC61B, BTG1, COG2, QPRT, TRAP1, SLC3A2, SP3, TSC22D2, SDHB, KCNE4, P4HA2, PNP, OGFOD1, STAT3, RGS20, METTL1, ARFGAP2, PDIA6, SERPINE1, ACTB, UBE2L6, TUBB2B, WIPI1, NENF, IGF2BP3, GPR137C, DESI2, PLPPR5, DDAH1, DDRGK1, ARID1A, ORAI2, COPS9, ELN, SCD, MTURN, PIR, PHF20, BID, RHOC, EBNA1BP2, GALE, HES6, MAP2, FAM229B, RPL37, GSE1, BRI3, TPT1, BAG1, COX7A2L, SDSL, FSCN1, ACTG1, JAG1, CDH11, ARAP2, EMP1, FAT1, RPS3A, EMP3, RPL10A, GPR161, AUTS2, NRXN2, AURKAIP1, MFF, DRAXIN, NPM1, DPYSL4, CDH2, MIDN, CHD1, CUL4B, CENPM, SSBP3, RPL30, TRIB2, ARL14EP, ARID4B, PPHLN1, NAP1L1, ATCAY, TXNDC9, TCAF1, TBC1D20, USP11, FGFR1, TIMP1, FBXW7, PCBP1, WSB1, UFD1, EMG1, KMT2E, LUC7L3, SOX2, TIMM17A, NUCLEOLIN, BCAT1, RALA, LHFPL6, PITHD1, ACAP3, WASF2, TCEA1, LMBR1L, PSMC2, PRKAR2A, NIN, TPR, LARP4, TMED2, RPL27A, RAC1, EIF5, ARL4A, CIB1, EIF2B1, MOXD1, TRAPPC6A, EPS15, STAG1, CLIC4, RSL24D1, SPOP, EMC3, ANXA1, HSD17B12, LRRC8A, HNRNPA2B1, HMGB2, TFG, PEBP1, S100A13, FAM50A, HSP90B1, CBR1, RBM27, RHEB, ZBTB20, UFM1, ACBD3, SLC2A4RG, TIAM2, TSC22D4, KIF3C, TRIB3, PTMA, JUN, ROBO1, MVB12A, TDG, ISG15, SDE2, GAS2L3, SIPA1L1, HIGD2A, RNF114, KIF3A, NAV1, DCAF7, TMEM205, GDI2, FAM3C, CDC27, PGD, NAA25, MEA1, NUMA1, UBE3A, RNF145, CCND3, ZFAND5, ASAH1, INPPL1, TANC2, ACTN1, PIPOX, EIF1, CRMP1, HEG1, UBE2B, ABI2, CDC42BPA, NOP53, DNAJA1, PLTP, HINT1, CDK11A, ATP5MC1, CAPN2, CD151, ARK2C, FAM111A, KLF12, CERS4, AKAP9, PTP4A2, DUSP4, RPL13, CAP1, HECTD1, TSPAN3, JAKMIP2, FBLIM1, TAF10, POLR2B, BLVRB, ANXA6, CHL1, RTN4, TXNDC15, TMEM158, DALRD3, ID2, UBE2Z, GRAMD1A, ENAH, HIPK1, SIPA1L2, GNAQ, FAU, DHRS13, TYW3, LARP6, FOSL2, SFPQ, CORO1C, RIF1, EIF6, ZNF608, RRS1, BCAS2, MEOX2, DPM1, FANCI, RGS16, SIVA1, SNTG1, PPP1R14B, KDELR3, NDUFAF8, JPT1, CHMP2B, DDX6, TRNAU1AP, ARFGAP1, UAP1, MARCKSL1, CTNNBIP1, GPC1, HNRNPK, HDLBP, NEDD9, YPEL3, UBC, THY1, EIF2S2, MMP16, SEZ6, HEPN1, PSRC1, TRMT1, TMBIM6, LAMTOR5, GORASP2, PLAT, NXF1, PLS3, TUBA4A, RAB32, SH3BGRL3, SMC6, NUCB2, ST3GAL5, HNRNPA1, POLR2E, TRABD, LMO1, CDK6, SLC6A1, SNRPE, ARRDC3, CDKN3, SDHAF1, RPS4X, GADD45G, TMEM219, TNRC6B, HPRT1, SLC17A5, ROGDI, SIAH2, SELENOW, CSDE1, KPNA6, BAZ1B, RPS7, TUBB3, SSR1, ADH5, CHD4, CEBPB, PFDN2, PAM, CISD1, APEX1, VPS37A, MAFG, HDAC2, HIVEP3, ERG28, GATM, KIF1C, HOOK3, TNK2, PDIA4, IER2, ZNF106, SSR2, ATF3, EIF4A1, TTYH3, DCTN6, SORBS2, MAP4K4, AFAP1, PDPN, COQ10B, RAN, PBX1, YWHAG, KCNJ6, WDR18, SNAP25, MDH2, ZC3H6, TRIM24, PRELID1, NQO1, BCL11A, TP53I11, SDC3, BCL10, EMC4, NAT9, FKBP1B, GDF15, CLASP2, ZCRB1, RASSF4, FCGR2A, NAA38, PEG10, HYCC1, FAM177A1, TMEM59L, CENPN, FSTL1, USP14, NCOR2, FRYL, IRS1, ICMT, KIZ, PGM1, PRSS23, GOT1, ANKIB1, MEAF6, MYL6, RFX4, COPS6, SND1, EXTL3, MRAS, UBE2S, SDC2, C12orf57, NABP2, PKM, ZFAND3, TRIM16, TAGLN3, COX17, SEC63, MGME1, CRIP2, GSTM4, RNMT, XRCC6, HDAC5, AFTPH, GPCPD1, EMP2, MCUR1, MT2A, SESN1, LAMB1, ZEB2, NAMPT, HMOX1, LRRC59, SLC35A2, NME7, TOPORS, FABP7, CKLF, POLR2C, AIF1L, DPY30, AKR1B1, COX19, GPC4, HP1BP3, PRRT2, GGH, DHCR24, ANP32B, MID1, PON2, CD82, TOMM5, GPR137B, DYNC1H1, PCLAF, CENPF, DCAF13, HNRNPH3, RPS27A, S100B, SPTBN1, IGFBP7, SART1, SUB1, TSPAN12, UBE2J2, RPLP1, OS9, ITPR2, SDHD, CDC42EP1, COTL1, MRPL46, C1QL1, ZCCHC17, HEATR5A, PEF1, ELP2, MRPS21, NDUFB2, SAMD4A, CD59, GAS6, TSR1, FLNA, RASSF2, SGCE, CDCA7, ERBIN, CALU, PDS5B, FIBP, RASAL2, SUGT1, SEC13, KRT10, QSOX1, CMAS, MRPL33, NASP, GSK3B, TRUB2, LZTFL1, CCDC47, DACT3, NAGK, G3BP1, NSD3, CHCHD2, STAT2, VOPP1, RELA, LAMP5, TMEM243, TRAF4, MPC1, NDUFA13, LUZP1, PPIA, YBX1, THEM6, PRUNE2, GAPDH, GNG11, ATP5F1E, ADGRB3, CREB5, RPL6, WSCD1, TOMM40, DLL3, GBF1, APPBP2, PSMD8, SORT1, CHLSN, DDIT3, TANC1, GTF2H5, RNF13, MFN2, DDR2, EEF1A1, SEMA6D, TOR1AIP2, NTRK3, SF3B2, ATF4, SEMA5A, B4GALT4, EXT1, PDLIM4, CTSD, MPRIP, STXBP3, MTPN, FBXO32, P3H4, SRSF3, SUPT6H, RPS6KA2, ABCA1, FABP3, STMN1, UBB, FAM89B, CD63, PFN2, ELOVL5, SOX4, POU3F3, LIN7B, DHDDS, MAP1A, CCDC12, HDGF, UXT, CWC22, NDP, CDC123, SLC39A1, EIF2A, PHLPP1, SEH1L, TGFB1I1, PTPRZ1, UBN1, RPSA, RPAIN, VAV3, CAMTA1, PRKX, ATP1B2, EXTL2, KIF1A, PODXL, NPC2, PSMD13, EIF3A, SHD, ARX, FCGRT, TRIM9, DNAJB2, SNRPB, HSBP1, HEY2, BACH2, WWC1, SRGAP3, PLXNA4, C11orf24, TBCA, CRB1, DDX5, TPMT, CHPF, LBH, PTPRF, ETV4, NKAIN4, ANKRD10, GTF2I, TNS2, FOS, LAMP2, MTHFD1L, TECR, GRIA1, HOXB2, TFB2M, PTPN1, ARL6IP1, XPOT, ACOT7, NR2F2, DDIT4, PMP22, ENO1, TNFRSF12A, BRD4, SHMT2, TBC1D15, MRPL58, NME1, TCF12, SEC14L1, MKRN1, VEZF1, CFL1, NADK2, RNF220, SOX9, IGSF3, TBCC, CCNB1IP1, CLINT1, PTPRG, SUCLG1, C11orf96, RCAN1, MDH1, PGAP1, CITED2, GRN, ID1, EIF4G2, PIK3IP1, RPS13, MFSD2A, ARGLU1, CRYL1, ERLEC1, KRTCAP2, SPEN, ELAVL3, EGR1, MLYCD, GRIA2, SERINC3, SLC6A11, SLC1A3, PRRC2C, INSM1, APP, GRB10, KDELR2, LAMC1, SMARCC2, ENY2, PHF20L1, RPL39, ATP6V1G1, NLRP1, PAAF1, DHPS, KMT2A, GNG12, SBK1, PJA2, ADGRL3, NRCAM, RPN2, RAB31, DHRS7, ZNF493, PTPN14, SEC62, ZFP36L1, TMCO1, SOX11, PPFIBP1, MEF2A, GCC2, DOHH, SREK1, KMT2C, UGP2, RPS15A, CD24, PLEKHB1, TTLL7, IFI44L, CALD1, RASSF1, RBPMS, ALDH3A2, TUBA1A, CCM2, MLC1
Column: media-2.xlsx-Table_S9-Unnamed_3

Genes (1430): FSTL1, RRBP1, CLASP2, WWC1, EEF1B2, NPM1, RNH1, TNS2, DPH2, ZBTB44, OS9, LARP4, POLR2B, CTDSP2, DEAF1, RNF13, FSCN1, SAE1, YIF1B, RAB34, PFDN2, LAMTOR5, COG2, COPS9, OAZ2, FXN, SKA3, GDAP1L1, EIF4H, ATP6V0E2, SERPINE1, PPHLN1, ORC4, RPN2, SERPINH1, ANXA1, ATF2, MTURN, SH3BP5L, EIF1, MGAT1, TPI1, CCND2, RUVBL2, SHMT2, ID1, POR, CISD1, PLPP3, PBX1, TNFRSF19, UTP23, VGLL4, RCAN1, MEST, GSTA4, BUD31, CITED2, KIZ, GDF15, ARPC2, RNF114, HINT1, SPC24, SH3BP5, ACBD3, SRPK1, SLC3A2, WSB1, PLPP5, CHL1, PIPOX, GLIS3, RIF1, CRB1, IDI1, RPL6, TTYH3, MYL12B, AIF1L, RPS15A, SOX9, ATP6V0B, RPS16, CDK12, HEG1, C12orf57, RHOC, VAMP5, DOHH, PJA2, LAMB1, CALR, DACT3, ZNF608, LGALS3, MAPK1, RPL26, NRBP1, FLOT2, HOMER3, KLC1, PAFAH1B3, SLC2A4RG, TNFRSF12A, POU3F2, PHF3, GFER, RPL41, CORO1C, CDH4, NUPR1, SPATS2L, TSPAN13, CLNS1A, ALG5, SLC38A12, RNF180, SYTL2, CFL1, NFIA, SCG2, HSBP1, TMEM59L, CD82, CDKN1B, ZMIZ1, FAIM2, COQ10A, SEC22B, SREK1, PDLIM2, ST8SIA5, ABI2, ZFHX3, EGR1, BTF3, SNTG1, PLP2, ORAI2, RAB3GAP1, GALE, ZNF106, PHLPP1, CUL4B, ELMO1, FBLIM1, ARL4A, NME1, ST3GAL5, CYTL1, TRMT1, VCAN, DKK3, CXADR, RASSF1, TRIB3, UGP2, MAP3K1, MORF4L2, SART1, NUS1, TPMT, APEX1, DESI2, NPC2, ZNF274, TMEM158, KDELR2, CREM, TFDP2, ABAT, RPAIN, MRPL55, MARCKSL1, BCAT1, ZEB2, NAA35, S100B, FOSL2, TAF10, CD24, NDUFAF8, ARL14EP, DYNC1H1, CHD1, FAT1, TRABD, ADGRB3, TSPAN12, ETV4, ING4, SPEN, SUCLG1, NAV1, RRAGD, MEGF10, MYC, GPC1, ACOT7, NIPA2, SRSF3, HMGB2, OGFOD1, SDCBP, SLC41A1, RACK1, FAU, RDX, ARID4B, NDP, GORASP2, PFDN4, NASP, SKA2, TMCO1, SAR1B, RAC1, DDR1, CHD2, PEG10, FAM50A, ATXN1, HECTD1, SPTY2D1, UAP1, CEBPZ, MOXD1, KIF3C, EIF4EBP1, SERINC3, TSSC4, GRIA2, NUDT21, KDM5B, TUBB3, DHRS7, TRAPPC3, UBE2B, GNAS, CORO7, SUCO, CENPH, WASF2, CFAP298, EEF1A1, YWHAG, ROGDI, HSPB1, IER2, HOXB2, RPS25, ATP5F1E, UBE2J2, CYCS, BCLAF1, NMB, DCAF7, TPST1, ENC1, APH1A, RPL19, HEBP2, GADD45G, POLR2C, GFAP, NAA38, PNP, NLRP1, IGSF3, HES5, BLVRB, PEF1, ARFGAP1, PDS5B, CCND1, S100A16, KMT2E, PHLDA1, SERPINE2, STAT2, GNG4, SDSL, C11orf24, GSE1, HEPN1, TSR1, GNG2, DSEL, PSMC2, DNAJB2, TRIM24, DCBLD2, EIF4A1, CWC22, CCND3, LIFR, YIPF3, YPEL1, HES4, BRIX1, MEA1, ATP1A1, ASAH1, HSPA5, FAM110B, SEC14L1, OLA1, MGME1, LARP6, LAMA4, CNKSR3, EIF2B1, GSTM4, ITM2B, CREB5, MCUR1, PTMS, ITM2C, TXNIP, TMX4, VPS35L, SEMA6A, MTHFD2, TECR, TIMP4, CALM2, LIMD1, NADK2, PIR, TMEM219, FOS, OSTC, CDCA7, RPS27L, FAM3C, HSP90B1, CCM2, LDLR, ARF4, HNRNPC, ID2, SDE2, GSTP1, PTPRG, STAT3, KRTCAP2, NME7, RPS27A, PSRC1, MEF2A, TCF4, SMC6, EMP2, SPOP, TOR1AIP2, TPGS2, PLTP, C1QL1, TOPORS, CAMLG, ANKRD11, TXNDC9, LASP1, CKLF, MTHFD1L, GPC2, LIMA1, MAFG, TCF12, NUCLEOLIN, TTYH1, NANS, RTCB, EMP3, TIAM2, IFT20, PGM1, ZNF669, MLXIP, ZNF428, ACAP3, HYCC1, SLC50A1, ATF4, TUBA1A, TXNDC15, ELAVL3, TUBE1, RPAP2, DRAXIN, MEIS2, FCGR2A, PLPPR5, PLAT, MAP1A, EPN2, PDIA3, SQSTM1, CKB, RPS18, IRS1, ZBTB20, RPS3A, MKRN1, RCN1, HAPLN1, NUDT4, RPL10A, ARF1, SEC62, MRAS, CAP1, JMJD6, DNAJB9, IFI16, CCNG1, ALKBH5, UQCRH, ARK2C, DUSP6, PLEKHB1, FAM177A1, RPL27A, HSPA9, ASAP1, BORCS6, HMOX1, GRB10, QKI, RNMT, CLSTN1, CXCR4, SCD, VEZF1, FAM32A, UFM1, DNAJB11, DDX5, CEP57, TAGLN2, ZCCHC17, SMARCC1, SDC2, TMSB10, USP11, CDK11A, DAD1, TSPAN3, MRPS21, DUSP1, SEZ6, SNRPE, PMVK, SNRPF, IFITM3, TMEM59, TP53I11, HNRNPDL, CCNB1IP1, FCGRT, PEBP1, P3H4, SNRPB, DNTTIP1, IGFBP7, UXT, PSMD8, COQ5, EXT1, MAFF, HNRNPH3, MPV17L2, MFN2, NEDD9, ARPC3, GLT8D1, CCDC47, BCL7C, PEA15, ERLEC1, HNRNPU, PON2, DAP, ACTB, CHCHD2, SAT1, HEY2, TUBB2B, SOX5, TFG, PLEKHA4, ARAP2, SOX4, RIC3, ZFP36L1, NQO1, ANXA2, GTF2H5, RBFOX2, BCL7B, GATM, CDC123, NBL1, DDRGK1, MAP3K13, COPS6, POU3F3, HMGA1, GCC2, RELA, FBXW7, CD59, DPY30, BCL11A, PLXNA4, COX17, TSC22D1, RAB31, PSMA3, PTPRZ1, DAAM1, MYL6, PTPN14, MAD2L1BP, CALD1, RB1, NCOR2, LMO1, SH3GLB1, COA3, MIDN, EIF3K, DPM1, RPL39, B4GALT4, KMT2C, INAFM1, VOPP1, ID4, DHCR24, PTPRF, TUBA1C, ATP1B2, MLC1, DDR2, YBX1, SNAP25, ECH1, MRPL33, ZFAND3, OLIG1, FOXN2, RNF145, ARID1A, ZC2HC1A, NFIX, NTRK3, MTPN, GTF2I, CSTB, TNRC6B, SOX11, IDH1, CDK7, CENPF, THY1, C6orf89, ZNF593, UBC, PCBP4, HNRNPK, ANKIB1, FREM2, ATP5MG, TBC1D15, NXF1, HEY1, SLC2A1, SIKE1, PUM3, NUDT3, GPM6B, SHROOM3, ELOVL6, MEGF9, SAMD4A, SLU7, WSCD1, ARL4C, PRELID1, FLNA, CAPNS1, ZMYM4, FABP3, SMARCC2, BACH2, DPYSL2, EAPP, NIN, ACTL6A, PAM, RSL24D1, STX12, DAPK3, TMED2, MID1, PDLIM4, DCAF13, USO1, RPS19, THEM6, KDM6B, FAM181A, RMDN3, KCNJ6, FBXO4, ARHGAP35, NSD3, CHMP2B, DCX, ZFP36, AKAP9, NR2F2, CENPM, HIP1, CHMP1B, SEC31A, SMIM14, ELN, SHD, BCL10, TUBB2A, SMS, PREPL, CBR1, FRYL, MVB12A, SKIC8, DDAH1, WDR47, G3BP1, NCAN, CETN2, CNOT7, MAP4K4, TPST2, RAB32, LSM3, S100A13, KAT6B, TAGLN3, PRDX2, EHD4, CSRP2, HLA-A, MCUB, GAPDH, HBEGF, KRT10, CDKN3, NOP58, TIMM17A, ERBIN, CLMB, HCFC1R1, C11orf96, SELENON, SRGAP1, GBF1, S100A11, EIF4G2, IGF2R, TPRA1, NES, FOXG1, TSPAN14, SLC31A1, PPIA, PTMA, TRAF4, RPS21, TRAM2, TGOLN2, SLC25A23, HERPUD1, SELENOS, KEAP1, RIC8A, TUBA4A, CDCA2, CDC42BPA, TYW3, MEOX2, TANC2, HMGB1, SESN1, DOLK, ELAVL4, CRYAB, LRRN3, CNN3, NDUFA13, NDUFA5, SELENOW, CRIPT, SMG9, MAN1B1, BBC3, KDELR3, MAP1B, LAMC1, GDI2, COPE, LUC7L3, PIN1, HSPA1B, C2orf80, KIF5C, CDV3, CNN2, TLCD1, C15orf61, GAP43, SDHD, VMP1, ANKRD10, PFN1, CDK6, GRN, LAMP2, ANXA5, DPYSL3, PLD3, TMEM131, HNRNPA1, POLR2E, HIGD2A, ARPC1B, TDG, UBR2, ZKSCAN1, EIF5, MDH1, OLIG2, GOT1, ACOT8, TNK2, CALU, ANKRD12, PLOD3, TAOK1, HOXA3, ZNF302, QSOX1, NUFIP2, KLF6, RALA, RAMP1, ERP29, ICMT, MVD, HDAC9, IGFBP5, ACTG1, LRRC8A, PCBP1, COQ10B, TIMP2, TSPAN5, SEMA5A, CHD4, WDFY2, BAALC, CIB1, SPARC, RHEB, NFE2L2, TRAPPC6A, COTL1, GNG5, MYL6B, PHF20, LMBR1L, FNDC3B, SLC39A1, ADH5, SDC3, SLC35A2, ANP32B, CD44, FTH1, RPL13, ZNF644, AKR1B1, MEX3A, SPRED1, NAT9, FAM229B, SCD5, ROBO2, SLC6A11, PLIN3, FARP1, TMEM87A, ARX, TMSB4X, SPPL2B, ALDOC, YBX3, DUSP4, SLC30A5, NSDHL, TRAF3IP2, CRMP1, FXYD1, MCAM, LUZP1, PRRC2C, NRCAM, UBN1, DDX10, UBE2Q2, ZNF3, ROBO1, ITPR2, TMEM183A, ANXA6, TMSB15A, BTG2, ATF3, SACS, RAB7A, TMEM243, BCL7A, KPNA6, UBAP1, OSER1, DHFR, CD46, RASAL2, DOK5, MFF, SRI, DHRS13, MPC2, RAN, CDH11, APC2, CAMTA1, METRN, BLOC1S1, FBXO32, BST2, TCEA1, EMG1, PARP1, BRD4, SSR1, HDLBP, GPR137B, DNAJA1, MMAB, MYH9, PPP3CA, TMEM208, NABP2, DERL3, TMEM141, CHPF, EXOSC8, TFPI, SPATA2, IL1RAP, ARGLU1, CLIC4, TFB2M, KLHL28, RPLP1, DDX24, AFAP1, RHOBTB3, CCDC80, SIPA1L1, TMEM106C, RPL30, NAP1L1, RAB9A, SUGT1, HNRNPAB, HNRNPA0, PRSS23, EPS15, GPCPD1, STMN1, RASSF2, GOLGA4, CCDC12, GOLGA5, UBE3A, SH3BP4, MAP2, MT2A, MGST3, LMNA, FANCI, ARL4D, ACAT2, DCLK2, COX5A, DRAP1, MTDH, XBP1, UTRN, CCNI, MLYCD, ADGRL3, GPR137C, TNIK, CD151, LRRC59, CTSD, FOXP1, TOMM5, USP14, GOLGA2, RPS4X, GIT1, ISCU, FIBP, SKAP2, HNRNPA2B1, TRNAU1AP, ITGB1, SFPQ, BTG1, FAM111A, HIPK1, EIF3A, RFX4, MYBL2, PDP1, METTL1, GHITM, EIF2A, NAP1L4, ZNF493, EIF4A3, WIPI1, MAP3K20, HMGN2, MRPL57, EIF2AK1, FJX1, CD276, TTLL7, IFT57, SRP54, SCARA3, CEBPD, EIF6, ALDH3A2, KLF12, PPP1R15A, COL9A3, TPR, ID3, TUBB6, FABP7, TIMP1, ADAR, ARMCX3, RAB2A, PHF19, UBE2S, UBL3, APP, CBX3, SMPD1, XRCC6, NOC2L, ACAT1, SEC63, SLC1A3, RPSA, HSD17B12, CDC27, HEATR5A, BZW2, ARID5B, YIPF2, C1orf174, JUN, PFDN1, SPTBN1, UBE2T, SF3B2, VAV3, PSAT1, S100A6, RPL7, PODXL, TAF9, IFI44L, FTL, PDIA6, KIF1C, UFD1, ABCA1, PGAP1, ADGRG1, CHLSN, PDLIM3, ENO2, EEF1D, PPFIBP1, NT5DC2, ARL6IP1, APPBP2, RNF220, TBCA, DDX21, SPAG9, PABPC1, BIN1, NEDD4L, ELOVL5, AP1S2, YWHAZ, ENY2, PDPN, IKBKG, SNX10, SOBP, TNFRSF21, STAG2, SOX2, SERP1, S100A10, GPX4, TRIP6, NKAIN4, HIVEP3, EXTL2, CCDC88A, SLC17A5, EMC3, TMBIM6, PIK3IP1, HPRT1, OXR1, XPOT, TRUB2, MRPL46, PHF20L1, PYGB, ISG15, RNF19A, YPEL3, PRRT2, ERG28, P4HB, TBC1D20, LHFPL6, ATCAY, RNF168, LYST, TXNDC12, SORBS2, RUSC1, SEC13, RPL36, C12orf75, ALDH2, GAS6, ADK, PPP1R14C, CCDC86, LTBP1, FYN, PNRC1, DCTN6, ATP5ME, SRGAP3, PEX10, SDHAF1, PRR36, GRIA1, ARL2BP, ATP5F1D, DDX18, TCEAL4, SIAH2, MRPL58, MAP2K5, TMEM205, TPM1, BOD1, SEH1L, FEZ1, FKBP1B, DDIT4, SSR2, COX14, MFSD2A, SIPA1L2, AIMP2, PRPF38A, ISCA1, ZFP36L2, PDPK1, CENPN, ZCRB1, NDUFB2, TOMM40, GOLIM4, PMP22, JAKMIP2, TBCC, AKT3, B2M, PRCP, GJA1, TTC3, HMGCS1, PHGDH, ENSA, LIMD2, SCFD1, SQLE, FRMD8, NOP53, RPL37, PTAR1, RPS13, CERS4, IGF2BP3, GADD45B, PRNP, CSNK1E, CREB3, FRG1, CLU, RBM39, RBM25, PRUNE2, RPS6KA2, DRG1, OST4, MPRIP, CEBPB, RRM2, NRXN2, ACLY, LGMN, DALRD3, ATRX, NAXE, PCLAF, KIF15, GSK3B, SIVA1, ARFGAP2, PRKAR2A, PPP2R2A, THRA, KIF1A, LIN7B, LYPD1, LZTFL1, DDX3X, EIF2S2, PPP1R14B, KIAA1549, PFN2, YPEL5, DLL1, TPT1, ENAH, MVK, CMAS, PSIP1, PRKX, STXBP3, EIF4A2, CRYL1, ZC3H6, PLPP1, SDHB, HSF2, MYO10, GAS2L3, RAB6A, SBK1, SSBP3, CSDE1, NAGK, SIAH1, P4HA2, FAAP20, TPM4, FAM89B, GPC4, KYAT3, RPL15, GADD45A, FIGN, SEC61B, RRS1, BSDC1, ATP5PO, CPAP, TANC1, VPS26B, EXTL3, NUMA1, DHDDS, PPP1CB, MAT2A, INSM1, CD63, RDH11, PAAF1, CERS6, KCNE4, UBB, RPS7, SLC6A1, RPS5, GNAQ, MAGEF1, PDLIM5, UBE2L6, RNF24, LAMP5, FAM184A, CTNNBIP1, PTP4A2, PBX3, SRRM2, BRI3, EMC4, DDX6, GGH, COX7A2L, COX19, HDAC2, MLLT11, ASNS, RFTN2, VPS37B, JUNB, VPS37A, ECHDC1, GUK1, PLS3, HNRNPM, PITHD1, ELP2, SYAP1, NAMPT, PSMA4, RGS20, FNBP1L, RPL23, RBM27, ILF2, GOLGB1, MED8, PSMA2, TMEM132A, ZMYND8, ATP6V1G1, SARAF, MDH2, ZNF281, GABARAPL1, MYCL, GAS1, WDR6, HDGF, AURKAIP1, PGD, IGFBP2, PLEC, MORF4L1, HES6, MMP16, TNC, RTN3, RGS16, SND1, NICOL1, JAG1, PSMG3, STAG1, PTPRD, IFI27L2, DYNLRB1, QPRT, PPM1K, GRAMD1A, NME3, TRIB2, CLINT1, USP47, VIM, COPA, MXD3, MEAF6, KIF3A, PSMD13, TAF1D, NEK6, CHPT1, FKBP1A, KLHDC8A, RBPMS, ETV1, BCAS2, LAPTM4A, PTPN1, RASSF4, EMP1, HP1BP3, CDH2, MPDU1, MAP1LC3B, FGFR1, SFSWAP, NTAN1, NENF, SPATC1L, ZFHX4, TRIM9, KMT2A, PODXL2, ARFIP2, DHPS, BID, TCAF1, VLDLR, CFDP1, HOOK3, CAMK2N1, TSC22D2, PDGFA, RSF1, HDAC5, TRIM16, AFTPH, CDCA7L, UPP1, MACF1, EBNA1BP2, DUSP10, SORT1, IFRD1, GNG12, REPIN1, RGS10, SYNE2, PKM, LBH, CHD7, DNPH1, DNAAF2, WDR18, TSC22D4, NUCB2, DBI, CD58, YWHAB, ATP5MC1, INPPL1, GNG11, MPC1, CLASP1, PBXIP1, DLL3, JPT1, FERMT2, SGCE, HOPX, ISOC2, YWHAE, SH3BGRL3, AIG1, TRAP1, CRIP2, NREP, RTN4, BAIAP2, SDHA, AUTS2, SUPT6H, SP3, ZFAND5, PRDX5, SUB1, NAA25, CAPN2, DPYSL4, ATP6V1B2, RPL32, SEMA6D, PDIA4, BAG1, ODC1, ESYT2, WDR26, PAK2, GPR161, TUBA1B, ENO1, STMN4, UBE2Z, SERBP1, RNF44, DDIT3, TGFB1I1, FKBP2, SCNM1, ACTN1, ARRDC3, CDC42EP1, TOR3A, BAZ1B, MDK, OAZ1
Column: media-2.xlsx-Table_S9-Unnamed_5

Genes (34): ATF3, XBP1, CEBPG, HEY1, TF, CREB3, ATF4, FOS, SMAD1, ARID5B, OLIG2, FOXP1, NFIX, DDIT3, CREB5, ID4, ARID5A, TRAF4, PARP1, SOX9, MEOX2, THRA, MAFF, HES1, SOX4, SOX11, IRF1, NFE2L2, TGIF1, NFIA, SOX5, RFX4, CREM, EGR1
Column: media-2.xlsx-Table_S13-Table_S13_Transcription_factor_summary_of_TF-TF_networks

Paper: PMC10871280 (part 2 of 2)
